Paper: PMC10940349
Gene lists read by software from the paper's tables and supplementary files (Rummagene). Names were converted to human gene symbols, whatever the organism studied; row order is not kept.

Column: fimmu-15-1354500.nxml-Table_2-Event_type
Genes (20): ZMYND15, FIP1L1, ZBTB49, MBNL1, PLEKHA7, NCOA1, SMPD4, OFD1, FBXW11, ASB3, FCRL3, EME2, BRAF, PNPLA7, PHLPP2, TRAPPC13, USP40, RALGAPA2, TUBGCP5, TSPAN15

Column: Table_5.xlsx-Hoja1-Unnamed_7
Genes (48): CYP4V2, CLYBL, FLOT1, ZNF365, IRF5, LY75, TSPAN32, IFI30, CHKA, USP18, CYP4F2, BCL11B, C2, PGA5, IL2RG, PHIP, TREML2, ARID5A, IRF7, XAF1, NKG7, TLCD3A, MTSS2, IARS1, ABCA5, RCBTB1, PSMB10, GSDMD, GRK3, DUSP2, HARS2, FGR, NR1H3, GMFG, SLC6A14, COL13A1, IDO1, NCF2, PSAP, IL7, CLEC7A, MS4A18, C4A, MAP4K1, ASAH1, UMAD1, ICA1, GNLY
